Paper: PMC11582417
Source: Rummagene, which extracts columns of genes from supplementary tables. Genes are given as human symbols even where the study used another organism, and not in the table's order.

Column: mmc1.docx-3-node1
Genes (10): ALB CSN1S1 CSN2 CSN3 CTRB1 INS LALBA LPO LTF MB

Column: mmc1.docx-3-node2
Genes (9): CSN2 CSN3 CTRB1 INS LALBA LPO LTF MB PAEP
